Paper: PMC9013438
Source: Rummagene, which extracts columns of genes from supplementary tables. Genes are given as human symbols even where the study used another organism, and not in the table's order.

Column: AN20758251-14-01-014.nxml--Unnamed_3
Caption: into the structure formed by biogenesis factors (~60 proteins) and snoRNA U3 (Fig. 6, **Table**)  Small ribosomal subunit assembly factors [44]FunctionDDX47DDX49DDX42EIF4A3Rrp36MYBBP1AABT1Esf1Utp23NOC2LRBM19C14orf21Rrp8Gar1Nhp2Nop10CIRH1AWDR43HEATR1Utp15WDR75PWP2Utp6WDR3TBL3Utp18WDR36Nop56Nop58FBLNHP2L1Rrp9MPHOSPH10Imp3Imp4DCAF13WDR46DNTTIP2FCF1UTP3UTP11LAATFNOL10NOL6RRP7APDCD11Krr1BYSLNOP14NOC4LRrp12NAT10Bms1Rcl1EMG1RSL1D1Pno1Utp20UTP14ANob1DHX33DHX35C1orf107WBSCR22TRMT112Ltv1Tsr1RIOK1RIOK2CSNK1A1DIMT1L
Genes (48): UTP14A, EMG1, TRMT112, RRP7A, DHX33, UTP3, AATF, MYBBP1A, SNU13, WDR36, HEATR1, NOP14, PDCD11, FBL, RSL1D1, BYSL, WDR75, DNTTIP2, UTP25, NOL10, DDX47, DCAF13, NOL6, RBM19, NOC4L, DIMT1, ABT1, UTP11, IPO4, EIF4A3, WDR43, CSNK1A1, TBL3, DHX35, RIOK1, WDR46, RIOK2, NOC2L, FCF1, BUD23, WDR3, UTP4, PWP2, MPHOSPH10, DDX42, NAT10, DDX49, NOP9
